Source: Rummagene, which extracts columns of genes from supplementary tables. Genes are given as human symbols even where the study used another organism, and not in the table's order.

Genes (1512): A1BG ABCA13 ABCD2 ABHD17B ABI1 ABR ACAP2 ACTN1 ACVR1 ADARB1 ADCY2 ADCY9 ADD3 ADGB ADGRA3 ADGRL2 ADK ADPRS AEBP2 AFAP1L2 AFDN AFF1 AGAP1 AGAP3 AGBL2 AGBL4 AGO4 AGPAT4 AGR2 AGR3 AGTRAP AHCYL1 AHNAK AK1 AK3 AK7 AK8 AK9 AKAP13 AKAP14 AKAP6 AKAP9 AKNA ALDH3B1 ALMS1 AMOT AMPD3 AMY2B ANAPC4 ANK3 ANKDD1B ANKFN1 ANKMY1 ANKRD11 ANKRD12 ANKRD18A ANKRD23 ANKRD26 ANKRD36 ANKRD36B ANKRD36C ANKRD37 ANKRD42 ANKRD45 ANKS1A ANKS1B ANXA1 ANXA13 ANXA4 AOPEP APCDD1 APH1B APTX ARAP1 ARAP2 ARFGEF3 ARHGAP18 ARHGAP26 ARHGAP29 ARHGAP32 ARHGAP39 ARHGAP44 ARHGEF12 ARHGEF33 ARHGEF38 ARHGEF7 ARID1B ARK2C ARK2N ARL13B ARL6 ARMC2 ARMC3 ARMC9 ARMH1 ASAP2 ASB14 ASRGL1 ASXL1 ATF7IP ATG7 ATL1 ATOSA ATP11B ATP11C ATP13A4 ATP1B1 ATP2C2 ATP9A ATXN1 ATXN2 ATXN7L1 ATXN7L3B AUH B3GLCT B3GNT5 B4GALNT3 B9D1 BAIAP2 BAIAP3 BANP BARX2 BBOF1 BBOX1 BBS4 BBS9 BCAS3 BCL6 BCO2 BEND7 BHLHE41 BICC1 BICDL2 BIN3 BIRC3 BLCAP BNC2 BOC BRAF BRWD1 BTBD1 BTBD9 BTNL9 C10orf67 C10orf95 C11orf16 C14orf132 C1D C1GALT1 C1orf87 C20orf96 C21orf58 C2CD3 C2CD5 C5AR1 C6 C6orf118 C7orf57 C8orf34 C9orf72 CA13 CA3 CABCOCO1 CABIN1 CACHD1 CACNA1B CACNG4 CADM2 CAMK1D CAMKMT CAMSAP1 CAP2 CAPS CAPS2 CAPSL CASP7 CAST CASTOR2 CASZ1 CATIP CATSPERB CATSPERD CATSPERE CC2D2A CCDC125 CCDC13 CCDC138 CCDC146 CCDC148 CCDC149 CCDC157 CCDC17 CCDC170 CCDC175 CCDC180 CCDC181 CCDC186 CCDC187 CCDC191 CCDC198 CCDC30 CCDC33 CCDC34 CCDC40 CCDC50 CCDC57 CCDC6 CCDC60 CCDC78 CCDC8 CCDC81 CCDC88C CCND1 CCND3 CCNY CCP110 CD164L2 CD200 CD24 CD38 CDC14A CDC16 CDC42BPA CDC42SE2 CDH1 CDHR3 CDHR4 CDK13 CDK14 CDK17 CDKAL1 CDKL1 CDKL2 CDKL5 CDON CDS1 CEACAM19 CELF1 CELF2 CELSR1 CENPK CEP112 CEP126 CEP128 CEP162 CEP164 CEP250 CEP290 CEP350 CEP41 CEP43 CEP44 CEP70 CEP83 CEP89 CEP95 CEP97 CERKL CERS4 CERS6 CES4A CETN2 CFAP100 CFAP107 CFAP144 CFAP157 CFAP161 CFAP210 CFAP221 CFAP251 CFAP263 CFAP276 CFAP299 CFAP300 CFAP36 CFAP43 CFAP44 CFAP45 CFAP46 CFAP47 CFAP52 CFAP53 CFAP54 CFAP57 CFAP58 CFAP61 CFAP65 CFAP69 CFAP70 CFAP73 CFAP74 CFAP77 CFAP90 CFAP91 CFAP92 CFAP95 CFAP96 CFAP97D2 CFAP99 CGN CHD6 CHIC2 CHORDC1 CHPT1 CHST9 CIBAR2 CIMAP1B CIMAP3 CIMIP1 CIMIP6 CKB CLASP1 CLASP2 CLBA1 CLEC16A CLHC1 CLIC6 CLIP4 CLMN CLSTN1 CLXN CMIP CMTM4 CNNM2 CNOT6 CNOT9 CNTN3 CNTN4 CNTNAP3B CNTRL COBL COG7 COL21A1 COL28A1 COLQ CORO2B CPD CPEB1 CPEB3 CPLANE1 CRACDL CRADD CREBBP CRIM1 CRIP2 CRISPLD1 CROCC CROCC2 CRTC1 CRY1 CRY2 CRYZ CSNK1G1 CSPP1 CSTPP1 CTBP2 CTDSPL CTNNA1 CTTNBP2 CTXN1 CUBN CUEDC1 CUX1 CWH43 CXADR CXXC4 CYB561 CYB5D1 CYP27A1 CYP39A1 CYP4B1 CYP4X1 CYTH1 DAAM1 DAPK1 DAW1 DCAF5 DCAF6 DCDC1 DCDC2 DCDC2B DDAH1 DDI2 DDR1 DDX17 DEDD2 DENND1A DENND6B DEPTOR DGKH DGKZ DHRS3 DHRSX DIAPH1 DIPK1A DIS3L2 DIXDC1 DLEC1 DLG3 DLL1 DMD DMKN DNAAF1 DNAAF10 DNAAF11 DNAAF3 DNAAF4 DNAAF5 DNAH1 DNAH10 DNAH11 DNAH12 DNAH2 DNAH3 DNAH5 DNAH6 DNAH7 DNAH9 DNAI1 DNAI2 DNAI3 DNAI4 DNAI7 DNAJB1 DNAJB13 DNAJB6 DNAJC10 DNAJC5 DNAL1 DNALI1 DOC2A DOCK4 DOCK9 DPCD DPP6 DPY19L1 DPY19L2 DRAM2 DRC1 DRC10 DRC11 DRC12 DRC3 DRC4 DRC7 DRC8 DRC9 DSCAML1 DSE DTHD1 DTX2 DUSP18 DYDC1 DYDC2 DYM DYNC2H1 DYNC2I1 DYNC2I2 DYNC2LI1 DYNLRB2 DYNLT5 DYRK1A DYRK3 DZANK1 DZIP1 DZIP1L DZIP3 E2F5 ECT2L EEF2K EEIG1 EFCAB10 EFCAB11 EFCAB12 EFCAB6 EFCAB7 EFHB EFHC1 EFHC2 EFNA5 EFR3A EGLN3 EHBP1L1 EHF ELF1 ELL2 ELMOD1 EML1 EML6 EMSY ENKUR ENO4 ENOX1 ENSA ENTREP1 EPB41L3 EPB41L4A EPC2 EPCAM EPN2 EPS15L1 ERBB2 ERBB4 ERC1 ERGIC3 ERI3 ERICH3 ERP27 ERRFI1 ESPN ESR1 ESRP1 ESRRG EVA1C EXD2 EXOC4 EXPH5 EYA1 EYA2 EYA4 EZR FAAH2 FAIM FAM107B FAM120B FAM13A FAM13C FAM149A FAM174A FAM174B FAM216B FAM221A FAM227A FAM227B FAM229B FAM81A FAM81B FANK1 FARP1 FARP2 FARS2 FAS FAXDC2 FBXL13 FBXL2 FBXO11 FBXO15 FBXO16 FBXO21 FBXO36 FCHO2 FGD4 FGF14 FGFR1 FHAD1 FHIP1A FILIP1 FKBP5 FLACC1 FLOT2 FMN1 FMN2 FNBP1 FNBP1L FOXJ1 FOXO3 FOXP1 FOXP2 FRMPD2 FRY FSD1L FSIP1 FUT8 FXR1 FYB2 GALK2 GALNS GALNT3 GAS2L2 GAS6 GAS7 GATAD2B GEMIN8 GET1 GFOD2 GIPR GLB1L2 GLIS3 GLUL GLYR1 GMNC GMPR GNAQ GNG12 GOLGA6L9 GOLM2 GPBP1 GPBP1L1 GPR135 GPR39 GRAMD1C GRAMD2A GRAMD4 GRHL2 GRIK4 GRIN3B GRK3 GSTO2 GTF2I GTF2IRD2B GULP1 GVQW3 GYG2 H2AC6 H2BC5 HAGHL HDAC4 HDAC9 HEATR5A HECTD4 HIBCH HIPK1 HIPK2 HIPK3 HIVEP1 HIVEP2 HK1 HNF4A HNF4G HNRNPF HNRNPLL HOATZ HOMER2 HOOK1 HOXB3 HOXC4 HRH1 HSP90AA1 HSPA12A HSPA1B HSPA4L HSPB1 HSPBP1 HSPH1 HYDIN IDS IFT122 IFT140 IFT172 IFT27 IFT38 IFT43 IFT46 IFT52 IFT54 IFT56 IFT57 IFT74 IFT81 IFT88 IFTAP IGF1R IGF2BP2 IGSF10 IGSF9B IKZF2 IL16 IL20RA IL5RA IL6R IL7 INO80D INTS3 INTU IP6K1 IQANK1 IQCE IQCH IQCK IQCN IQGAP2 IQUB IRAK1BP1 ITGA3 ITGAV ITGB4 ITGB8 ITSN2 JAG1 JAZF1 JHY JMJD1C JPT2 KANK1 KANSL1L KAT6B KATNAL2 KATNIP KAZN KCNAB2 KCNB1 KCNE1 KCNK1 KCNN3 KCNRG KCTD1 KDM1B KDM2B KDM7A KIAA0232 KIAA0319 KIAA0753 KIAA0825 KIAA1328 KIAA1549 KIAA1671 KIAA2012 KIF13A KIF17 KIF19 KIF21A KIF24 KIF26B KIF27 KIF2A KIF3A KIF6 KIF9 KIFAP3 KLF5 KLF6 KLHL14 KLHL32 KLHL6 KMT2A KNDC1 KSR2 LAMA2 LAMA3 LAMC2 LARGE1 LARP1 LCA5 LCA5L LCLAT1 LDLRAD1 LDLRAD4 LEF1 LEKR1 LIAT1 LIMCH1 LIMK2 LIMS1 LITAF LLGL2 LMLN LMNTD1 LMO7 LPAR3 LRBA LRCH1 LRGUK LRIG1 LRP2BP LRRC23 LRRC27 LRRC34 LRRC36 LRRC37A2 LRRC37A3 LRRC37B LRRC43 LRRC46 LRRC49 LRRC63 LRRC71 LRRC74B LRRC9 LRRFIP1 LRRIQ1 LRRIQ3 LRRK1 LRRN1 LSM14A LYPD6B LZTFL1 MACF1 MAGI1 MAGI3 MAK MAL2 MAML3 MAOA MAOB MAP3K19 MAP3K21 MAP3K3 MAP3K4 MAP3K8 MAP4 MAP6 MAP7 MAPK10 MAPK15 MAPKBP1 MAPRE3 MARCHF10 MARCHF6 MARK3 MBNL1 MBNL2 MBOAT1 MBP MCF2L MCTP2 MCU MDH1B MECOM MED13 MEIS1 MEIS2 METRN MFSD11 MFSD6 MGLL MGMT MIA2 MIB1 MICAL3 MICU1 MID1 MIPEP MKS1 MLF1 MLLT1 MLLT3 MLLT6 MLPH MLXIP MMP24OS MNAT1 MNS1 MOB1B MOB3B MOK MORN1 MORN2 MORN3 MORN5 MPDZ MPP7 MPPED2 MPZL3 MRNIP MROH9 MRTFB MS4A8 MTM1 MTMR8 MTSS1 MTSS2 MTURN MTUS1 MTUS2 MUC16 MVB12B MXI1 MYB MYEF2 MYH14 MYO1D MYO1E MYO5B MYO5C MYO9A N4BP2L1 NAA16 NAALADL2 NBEA NBPF19 NCALD NCOA2 NDUFAF6 NEDD4L NEIL1 NEK1 NEK10 NEK11 NEK4 NEK5 NEK7 NELL2 NEO1 NET1 NEURL1B NFASC NFATC2 NFIA NFIB NFIC NFIX NFXL1 NIN NIPBL NIPSNAP2 NME5 NME7 NME9 NOTCH2 NPAS3 NPEPPS NPHP1 NPHP4 NPIPA1 NPIPB5 NPTN NR3C2 NRCAM NRF1 NRG2 NRG4 NRXN3 NSD3 NSUN7 NT5C2 NT5DC3 NTN1 NTN4 NUBPL NUCB2 NUDC NUMB NUMBL NUP153 NUP62CL NWD1 OCLN ODAD1 ODAD2 ODAD3 ODAD4 ODF2L OFD1 OSBPL1A OSBPL3 OSCP1 OTUD7B OVOL2 OXR1 P4HA1 P4HA2 PACRG PACRGL PALM2AKAP2 PALMD PAN3 PAPOLA PAPSS1 PARD3 PARD6B PARP8 PASK PATJ PBX4 PCCA PCDH7 PCED1B PCM1 PCSK5 PDCD4 PDE3A PDE4D PDE4DIP PDE8B PDK4 PDLIM3 PDPK1 PEAK1 PELI1 PER2 PERP PFKFB3 PGAP1 PGM2L1 PHACTR3 PHC1 PHF2 PHIP PHLPP1 PIAS1 PIAS3 PIBF1 PIH1D2 PIK3CA PIK3CB PITPNC1 PITPNM3 PKD1 PKIG PKP2 PKP4 PLA2G6 PLAG1 PLCB4 PLCE1 PLCG2 PLCH1 PLCL2 PLEKHA1 PLEKHA6 PLEKHG1 PLEKHG7 PLEKHS1 PLPPR3 PLXNA2 PLXNB1 PLXNB2 POC1B POLD3 POU2AF1 POU2F1 POU5F1 PPIL6 PPL PPM1E PPME1 PPP1CB PPP1R14C PPP1R36 PPP1R42 PPP1R7 PPP1R9A PPP2R2A PPP2R2B PPP3CA PPP4R1 PPP4R2 PPP4R3A PPP4R3B PPP4R4 PPP5C PPP6R3 PRAG1 PRDM11 PREX2 PRICKLE2 PRKAA2 PRKCE PRKCZ PRKD2 PROM1 PROS1 PROSER2 PRR29 PRRG4 PRSS12 PRUNE2 PTCH1 PTEN PTGES3 PTK2 PTPN14 PTPN3 PTPRF PTPRK PTPRM PTPRN2 PTPRT PUM1 QKI RAB11FIP1 RAB36 RAB3IP RAB40C RABGAP1L RABL2A RABL2B RAD51B RAD9A RAI1 RALGAPA1 RALGAPA2 RALGPS1 RALGPS2 RANBP10 RAP1GAP2 RAPGEF1 RAPGEF2 RARB RASA3 RASAL2 RASGEF1B RASSF7 RAVER2 RB1CC1 RBM14-RBM4 RBM23 RBM33 RBM38 RBM41 RBM47 RBM5 RBPMS RCAN3 RERE RERG RETREG1 REV1 REV3L RFX1 RFX2 RFX3 RGL1 RGS12 RGS22 RGS3 RHEX RHPN1 RHPN2 RIBC2 RIC8B RIMBP2 RIMKLB RIPOR2 RNF138 RNF150 RNF169 RNF43 ROPN1L ROR2 RORC RP1 RPGR RPGRIP1L RPP38 RRAGD RREB1 RSPH1 RSPH10B2 RSPH14 RSPH3 RSPH4A RSPH9 RTN1 RTN3 RUFY1 RUFY2 RUVBL2 RXRA SAMD12 SAMHD1 SANBR SASH1 SAXO2 SAXO6 SCAMP4 SCIN SCN1A SCNN1A SDCCAG8 SDK1 SEC24B SECISBP2L SEMA4B SEMA4D SEPTIN9 SERPINI2 SESN1 SETBP1 SETD3 SFI1 SFMBT1 SGK3 SGMS2 SGSM1 SH3BGRL2 SH3PXD2A SH3RF1 SH3RF3 SHANK2 SHQ1 SHROOM3 SIAH3 SIDT1 SIGIRR SIPA1L3 SKAP1 SLAIN1 SLC12A7 SLC16A12 SLC1A1 SLC20A2 SLC22A23 SLC22A4 SLC24A3 SLC25A29 SLC25A36 SLC2A13 SLC37A1 SLC38A1 SLC38A6 SLC43A2 SLC44A4 SLC45A4 SLC47A2 SLC6A16 SLC9C2 SLF1 SLFN13 SLFN5 SLIT2 SLX4IP SMAP2 SMC6 SMG7 SNAPC1 SNAPC4 SNCAIP SNED1 SNTB1 SNTN SNX13 SNX24 SNX25 SNX29 SORBS1 SORL1 SORT1 SOS1 SOX13 SOX5 SOX6 SPA17 SPAG1 SPAG16 SPAG17 SPAG6 SPAG8 SPATA17 SPATA18 SPATA4 SPATA6 SPATA6L SPATS2L SPEF1 SPEF2 SPEN SPIN1 SPIRE2 SPMIP6 SPOCK1 SPPL2B SPSB1 SPTLC2 SRD5A2 SRGAP1 SRGAP2 SRGAP2B SRGAP2C SRGAP3 SSBP2 SSBP4 ST3GAL6 ST6GAL1 ST6GALNAC2 STAG1 STAG2 STAM2 STARD9 STIM1 STING1 STK33 STK36 STK38 STMND1 STOML3 STOX1 STOX2 STPG1 STPG2 STRBP STX2 STX7 STXBP4 STYXL1 SUGT1 SUN1 SYBU SYK SYNE1 SYNE2 SYNGAP1 SYT10 SYT17 SYTL2 SYTL3 TACC2 TAF1B TAPT1 TASP1 TAX1BP1 TBC1D1 TBC1D19 TBC1D8 TBL1XR1 TC2N TCEANC2 TCF12 TCF4 TCF7 TCF7L2 TCP11L2 TCTN1 TCTN2 TDP1 TEAD1 TEAD3 TEKT1 TEKT2 TEKT3 TET2 TEX9 TFCP2L1 TGFA THADA THRB THSD4 TIAM1 TIGD4 TIPE1 TJP3 TM9SF2 TMC4 TMC5 TMCC1 TMED8 TMEM123 TMEM131 TMEM190 TMEM212 TMEM231 TMEM232 TMEM254 TMEM47 TMEM63A TMEM65 TMEM67 TMEM68 TMF1 TMOD3 TMPRSS2 TMT1A TMTC1 TMTC2 TNFRSF19 TNK2 TNKS TNPO3 TNRC6A TNRC6B TOGARAM1 TOGARAM2 TOX TP53INP1 TP73 TPCN1 TPPP TPPP3 TPRG1 TPTEP2-CSNK1E TRA2A TRAF3 TRAK1 TRAPPC9 TRDMT1 TRERF1 TRIM2 TRIM36 TRIM44 TRIM55 TRMT1L TRMT9B TRNAU1AP TRPC6 TRPS1 TRPV4 TSC2 TSGA10 TSNARE1 TSNAXIP1 TSPAN14 TSPAN3 TSPOAP1 TTBK2 TTC12 TTC21A TTC21B TTC23L TTC29 TTC34 TTC39A TTC39C TTC6 TTLL1 TTLL10 TTLL4 TTLL5 TTLL6 TTLL7 TTLL9 TUB TUBA4B TUBB8 TULP3 TYMP UBE2D2 UBE2H UBE3D UBL3 UBN2 UBXN10 UBXN11 UCP2 UGT2B7 ULK2 ULK4 UMAD1 UNC5B UNC93B1 UNK USP25 USP43 USP54 USP9X UTRN UVSSA VCF2 VEZF1 VOPP1 VPS13A VPS13B VPS13C VSTM2L VWA2 VWA3A VWA3B VWA5B1 WAC WBP1L WDFY1 WDFY3 WDPCP WDR13 WDR17 WDR19 WDR31 WDR35 WDR41 WDR45B WDR49 WDR54 WDR86 WDR90 WDR93 WFDC2 WHRN WIPF3 WNK2 WT1 WWC1 WWC3 WWP2 XPNPEP3 XPR1 XRRA1 YPEL2 ZBBX ZBTB16 ZBTB20 ZBTB46 ZBTB7C ZC2HC1A ZC3H12B ZC3H6 ZDHHC1 ZDHHC11 ZDHHC11B ZDHHC13 ZFHX2 ZFHX3 ZFP36L1 ZFPM2 ZKSCAN1 ZMYND10 ZNF135 ZNF19 ZNF214 ZNF273 ZNF33A ZNF33B ZNF391 ZNF395 ZNF440 ZNF473 ZNF487 ZNF497 ZNF516 ZNF608 ZNF609 ZNF69 ZNF704 ZSCAN5A
Column: ACEL-25-e70288-s001.xlsx-Old_vs_Young_up_DEG-GC_CYP19A1

Genes (356): A2M AASS ABCA8 ABI3BP ABLIM1 ABR ACSS3 ADAMTS16 AFF1 AFF3 AGBL5 ALDH1A2 ALDH7A1 ALKAL2 ANK2 ANKHD1 ANKRD36 ANKRD6 ANKS1A AOPEP AP3S2 APC ARHGAP29 ARHGAP6 ARMCX4 ARPC1A ASB3 ATF7 ATL2 ATP1B1 ATP8A1 ATP9A ATXN7 BACH2 BASP1 BBS1 BBS9 BICRAL BKGD BMERB1 BMPR1B BMPR2 BTD CACHD1 CACNA2D3 CACNB2 CALD1 CALM2 CCDC200 CCN5 CD22 CD302 CDC42EP4 CDK15 CDRT4 CELF2 CEP68 CERT1 CHD4 CHPT1 CHURC1 CIRBP CLDN11 CLSTN2 CMYA5 CNIH3 CNPY2 COL12A1 COL18A1 CPM CPQ CRAMP1 CRLF3 CRYZL1 CSNK1G1 CTNND1 CYBRD1 DCAF8 DDX39B DENND2A DENND4C DENND5B DEPDC5 DET1 DISP1 DOCK9 DOP1A DSCAML1 DTNA DTNB ECHDC2 EEF1A1 EEF1G EHBP1 ELK3 ELL2 EMC3 ENTREP1 EPB41 EPCIP EPHA4 EVA1C EVL EZH1 F8 FAM228B FBXL13 FBXO17 FBXO21 FBXO32 FCHSD2 FGD4 FGFR2 FHL2 FIP1L1 FKBP5 FLCN FMNL2 FNBP1 FNIP1 FNTA FOXO3 FRMD4A FRMD6 FXYD6 GALNT17 GASK1B GATA6 GATAD1 GATM GK5 GLIS3 GOLGA8B GPATCH8 GREB1 GTF2IRD2 GTF2IRD2B H3-3A H6PD HERPUD1 HEXA HEXD HLF HS3ST1 HS6ST2 HSCB ICA1L IDS IFT80 IGF2BP2 IGFBP5 ILRUN INPP4B ITM2B JAK1 JAZF1 KANK1 KAZN KCNMB2 KIF13A KLC1 L3MBTL4 LAMA2 LARGE1 LHCGR LIFR LMOD1 LONRF1 LONRF2 LRRC8D LRRTM3 LUC7L2 MAK MAML3 MAN1C1 MAOB MAP4K4 MGP MOB3B MROH7 MRPS28 MRTFA MRTFB MTAP MTERF4 MTG1 MYLK MYO10 MYRIP N4BP2L1 NALCN NCAM1 NFIB NID1 NIPSNAP2 NLGN4X NME2 NPAS3 NPHP3 NR3C2 NRG2 NTN4 OCRL P2RX7 PARD3B PATJ PBRM1 PDE8B PDGFD PDGFRA PDZRN3 PEG3 PER3 PHACTR4 PIGU PITPNC1 PITPNM2 PKD2 PKP2 PLA2G5 PLA2R1 PLEKHH2 PLIN5 PLXNA2 PMF1 POLR2J3 PPARA PPP3R1 PRH1 PRKCH PTGIS PTPN21 PTPRD PTPRF PTPRM PWWP3A PWWP3B RABGEF1 RAD50 RAPGEF6 RASGRF2 RASSF3 RBM27 RBM4 RBMS3 RBMX RESF1 RGS22 RHD RHOU RIN2 RIN3 ROR1 RORA RUNDC3B RUNX1T1 RYR2 SARNP SCMH1 SCN7A SCP2 SDK1 SEMA3C SEMA6D SEPTIN2 SEPTIN7 SERINC5 SERPINB6 SETBP1 SGCZ SGK3 SH3D19 SHOC1 SIGLEC11 SLC22A3 SLC24A3 SLC60A2 SLC7A8 SMAD4 SNCAIP SNED1 SOD2 SOX5 SPARCL1 SPATA13 SPECC1 SPECC1L SPSB1 SRGAP1 SRPX2 SRSF5 ST3GAL1 ST3GAL3 STAG1 STAU2 STK33 STRADA STX16 STXBP5L SUGCT SVIL SYT1 SYTL4 TACC1 TAFA2 TASOR TASOR2 TBC1D4 TBC1D8 TBCEL TENM4 TGFBR2 TIMP3 TJP2 TMBIM4 TMCC1 TMEM132C TMEM14B TMEM220 TOX TPM2 TRHDE TRMT11 TRPM3 TSBP1 TSHZ3 TTLL3 TUBA1C TVP23C TXNIP TYRO3 UBE2W URGCP VWC2 VWF WT1 XRRA1 YJU2B ZBTB16 ZFPM2 ZMAT1 ZNF10 ZNF146 ZNF280D ZNF37A ZNF385B ZNF506 ZNF544 ZNF559 ZNF565 ZNF585B ZNF626 ZNF655 ZNF66 ZNF875 ZSWIM5
Column: ACEL-25-e70288-s001.xlsx-Old_vs_Young_up_DEG-TC_STAR

Genes (450): A2M AAMDC ABCB1 ABCG2 ABHD18 ABI3BP ACACB ACADM ACBD6 ACTG1 ADAMTSL1 ADCY1 ADCY4 ADIPOR2 ADK AGO3 AGO4 AHR ANAPC5 ANKHD1 ANKRD36 ANKUB1 ANXA4 AOPEP AP1S2 AP2B1 APC ARFGEF2 ARGLU1 ARHGAP31 ARL4A ARMCX4 ARMH4 ASB3 ATF7 ATP8A1 ATP8B1 ATXN3 B2M BABAM2 BBS9 BCAM BCAR3 BICRAL BMERB1 BTF3 CA4 CALCOCO2 CALM2 CALR CAPN2 CAPN7 CARD8 CARMIL1 CAV1 CBFA2T2 CCDC178 CCDC66 CCN2 CCND3 CD59 CD63 CD74 CD81 CDC37 CDC42 CDC42EP4 CDKAL1 CDR2 CEP68 CERT1 CHD9 CHKA CHN1 CHURC1 CIRBP CLASP2 CLEC14A CLNS1A CLU CNTLN COA1 COMMD1 COMMD10 CPLX1 CPQ CPT1A CPVL CRLF3 CSNK1G1 CSTPP1 CTDSPL2 CTNND1 CUL5 CYBRD1 CYSTM1 CYYR1 DACH1 DDX17 DDX39B DDX5 DECR1 DENND4C DENND6A DGLUCY DIPK2B DIXDC1 DLG2 DNAAF9 DNAJB14 DNM1L DPH6 EBF1 ECHDC2 EEF1A1 EEF2K EHD4 ELK3 EMCN ENOSF1 ENTPD1 ENTREP1 EPC1 EPHA4 ETFA EVL EZH1 F8 FAF1 FAM13C FAM171A1 FAU FBXO21 FBXO31 FCGRT FCHSD2 FDPS FGD5 FGD6 FILIP1L FIP1L1 FKBP5 FKBP9 FLNB FMO2 FNBP4 FNIP1 FNTA FOXO3 FRMD4B FRY FUS GATAD1 GBF1 GCNT2 GLO1 GOLGA8A GPATCH8 GPBP1L1 GPCPD1 H3-3A H3-3B HEATR5B HECTD1 HGSNAT HIBADH HIF3A HIP1 HLA-A HLA-B HLA-C HLA-DRA HLA-DRB1 HLF HMGN3 HNRNPC HOMER2 HOXD3 HSD17B11 IBTK ICA1 ICE2 IFNGR1 IFT88 IGFBP2 IGFBP7 IL6ST IMMP2L INVS IREB2 ITFG1 ITM2A JAK1 JAM2 JCAD KANK3 KAZN KCTD3 KDM3B KIAA0319L KIAA1328 KLC1 KLF2 KLHDC10 KMT5B LATS1 LEPROT LIFR LIMA1 LONP2 LPAR6 LRMDA LRP5 LRRC8C LRRFIP1 LUC7L2 MAK MALT1 MAP4 MAU2 MCTP1 MDFIC METTL16 MGP MGST2 MINDY2 MMP28 MRRF MRTFA MRTFB MSH3 MT-CO1 MT-CO2 MTERF4 MYO5C MYO9A MYOF MYRIP N4BP2L2 NAALADL2 NACA NASP NAV3 NCK1 NCOA1 NCOA6 NFX1 NLRP1 NOSTRIN NOTCH4 NPAS3 NPDC1 NPM1 NR3C2 NR5A2 NRG2 NSMCE2 NSRP1 NT5C3A NUBPL NUP160 ORC2 OXR1 PALM2AKAP2 PAN3 PARN PATJ PCED1B PDE9A PDGFC PDIA3 PDSS2 PER3 PFDN5 PHACTR4 PHKB PHTF2 PHYKPL PIBF1 PIGC PKD2 PML PNN POGZ POLR2J3 POSTN POU2F1 PPIP5K2 PPP1R10 PPP2R3A PPP3CB PPP3CC PPP3R1 PPP6R2 PRCP PRH1 PRKN PRKRIP1 PROCR PRPF3 PRSS23 PRTG PTEN PTGIS PTPRB R3HDM2 RAB11A RABGEF1 RAPGEF6 RAPH1 RBL2 RBM26 RBM6 RBMS3 RBMX RCOR3 RESF1 REV3L RFTN2 RIPOR2 RNF111 RNF115 RNF13 RNF38 RORA RPRD1A RPRD2 RSRP1 RSU1 RUFY2 RUNDC3B RUNX1T1 RXFP1 S100PBP SARNP SAT1 SCAF8 SCAI SCMH1 SDCCAG8 SECISBP2 SENP7 SEPTIN2 SEPTIN7 SERPINB6 SETBP1 SF1 SF3B1 SGK3 SH2D3C SHLD2 SHROOM4 SLC1A1 SLC25A12 SLC35G2 SLC3A2 SLC60A2 SLCO2B1 SLF2 SLTM SMAD4 SNED1 SNRNP70 SOD2 SORBS2 SOS2 SPARCL1 SPATA1 SPATA13 SPC25 SPECC1L SPG11 SPG7 SPOCK1 SRRM1 SRSF10 SRSF11 SRSF2 SRSF4 SRSF5 SRSF6 SRSF7 SSBP2 SSH2 ST3GAL3 STARD3 STARD9 STAU2 STOX2 STX16 SUMF1 SUPT3H SYNE1 SYPL1 TAF1 TAF15 TASOR2 TBC1D4 TDRD3 TENT2 TFCP2 TFPI THOC1 THSD4 THSD7A THUMPD1 TLE1 TMBIM4 TMEM14B TMEM245 TMEM59 TMEM87A TNFSF10 TNRC6A TOGARAM1 TPD52L1 TRIM13 TRIQK TSNAX TTC17 TVP23C TXNIP TYW1 UBE2W UIMC1 UPF3A UQCC1 USP53 USP6NL VEZT VPS36 WASF2 WDPCP WSB1 XPO4 XRCC5 XRRA1 ZBTB16 ZFP36L2 ZHX3 ZKSCAN1 ZNF207 ZNF280D ZNF302 ZNF33A ZNF366 ZNF565 ZNF721 ZRANB2 ZZEF1
Column: ACEL-25-e70288-s001.xlsx-Old_vs_Young_up_DEG-EDC_VWF

Genes (457): A2M ABCB1 ABCB9 ABCC4 ABHD18 ACACB ACADM ACTR10 ADCY4 ADGRF5 ADIPOR2 AFAP1L1 AGO3 AGO4 AHR ANKHD1 ANKRD29 ANKUB1 AOPEP AP1S2 APC AQR ARL4A ARL6IP1 ARL6IP5 ARMCX4 ARMH4 ASB3 ASH2L ATF7 ATP5PF ATP6AP2 B2M BBS9 BCAM BCL2L13 BCL2L14 BICRAL BMERB1 BST2 BTBD1 BTD BTF3 BTNL9 CALCOCO2 CALM2 CALR CAPZA1 CARF CAV1 CAV2 CCDC178 CCDC66 CCN2 CCNC CCND3 CCSER1 CD302 CD59 CD63 CD74 CD81 CD9 CDC37 CDC42 CDC42BPA CDR2 CEP192 CEP68 CERT1 CFAP36 CFH CFI CHKA CHURC1 CIRBP CLDN5 CLEC14A CLNS1A CLSTN2 COMMD1 COX5B CPLANE1 CPLX1 CRLF3 CSNK1G1 CSPP1 CSTPP1 CTDSPL CTNNBIP1 CTNND1 CUBN CYSTM1 CYTH3 CYYR1 DAD1 DCAF8 DDX39B DDX5 DECR1 DEPTOR DIPK2B DNAAF9 DOCK6 DOP1A DPH6 DYSF EAPP EBF1 ECSCR EEF1A1 EEF1G EEF2K EGFL7 EHBP1 EHD4 EIF2S3 EIF4A1 ELK3 EMCN EMID1 EML4 ENOSF1 ENTPD1 EPHA3 EPHA4 EPN2 ERG ERGIC2 ERICH1 ESR2 ETFA ETV1 EVA1C EZH1 F8 FAF2 FAM228B FAU FBXO21 FCGRT FGD6 FILIP1 FIP1L1 FKBP1A FKBP5 FKBP9 FLNB FMO2 FNIP1 FNTA FRMD4A FTH1 FUT8 GATAD1 GBF1 GIMAP1 GJA4 GMNN GON4L GPATCH8 GPCPD1 GPIHBP1 GRID2 GSAP GSN GSTK1 H3-3A H3-3B HECTD1 HGSNAT HLA-A HLA-B HLA-C HLA-DRA HLA-DRB1 HNRNPC HOMER2 HOOK3 HOXD3 HS6ST1 ICA1 ICA1L ICAM2 IFI27 IFNAR2 IFNGR1 IGFBP2 IGFBP7 IL33 INSYN2A IP6K1 IQCK IREB2 ITFG1 ITM2A ITPRID2 JAK1 JAM2 JCAD KATNBL1 KAZN KCNN3 KDM3B KIAA0319L KIAA1328 KIAA1671 KLC1 KLHDC10 KLHL20 KLHL28 KLHL3 KMT5B KRTCAP2 LAPTM4B LEPROT LGR4 LIFR LIMA1 LONP2 LPAR6 LPCAT2 LRMDA LRRC8C LRRFIP1 LTC4S LUC7L2 MAK MAP4 MAU2 MBTD1 MDK METTL15 MGLL MGST2 MICU2 MINK1 MMP28 MRPS28 MRTFA MRTFB MSH3 MT-CO1 MT-CO2 MTERF4 MYO5C N4BP2L2 NAALADL2 NACA NASP NAV3 NCALD NCK1 NCOA6 NDUFV1 NFX1 NHLRC3 NIBAN1 NKTR NME2 NME3 NME7 NOTCH4 NPDC1 NPHP3 NPM1 NSRP1 NUBPL NUP107 ORMDL1 PALM2AKAP2 PALMD PARP14 PCED1B PCNX4 PDIA3 PER3 PFDN1 PFDN5 PHACTR4 PHF11 PIBF1 PIGL PIK3R3 PKN1 PLD1 PLPP3 PNN POGZ POLK POLR2J3 PPIP5K2 PPM1H PPP1R16B PPP3CB PPP3CC PPP3R1 PPP6C PRH1 PRKN PRKRIP1 PROCR PRSS23 PTPN4 PTPRB PWWP3A QRICH1 R3HDM2 RAB11A RAB6A RABGEF1 RAMP2 RANBP17 RAP2A RAPGEF6 RBL2 RBM27 RBM4 RBMS3 RBMX RC3H2 RCAN2 RDX RESF1 RFTN2 RMDN1 RNASE1 RNASEK RND3 RNF111 RNF144B ROBO4 RORA RPRD2 RSRP1 RUNDC3B SARNP SCML1 SDCCAG8 SEC11A SECISBP2 SELENOW SENP5 SENP7 SEPTIN11 SEPTIN2 SEPTIN7 SERINC5 SERPINB6 SF1 SGK3 SH2D3C SH3BP4 SHANK3 SHOC1 SLC16A14 SLC16A2 SLC25A12 SLC5A4 SLC60A2 SLCO2B1 SLTM SMAD4 SNED1 SNRK SOD2 SORBS2 SOX17 SPARCL1 SPATA1 SPATA13 SPCS2 SPECC1L SPG11 SPG7 SPOP SREBF2 SRRM1 SRSF10 SRSF4 SRSF5 SRSF7 SSR4 ST3GAL3 STARD3 STARD9 STAU2 STX16 SULT1B1 SUMF1 SUMO2 SYNE1 SYPL1 TASOR TASOR2 TDRD3 TFCP2 THSD4 THUMPD1 TIE1 TJP2 TMBIM4 TMCC1 TMEM14B TMEM168 TMEM179B TMEM204 TMEM44 TMEM59 TMEM87A TNFSF10 TOGARAM1 TPK1 TPRKB TRIM13 TRMT10B TRMT11 TSNAX TSPAN2 TSPAN7 TTC19 TTC28 TTLL3 TVP23C TXNIP TYW1 UBE2D2 UBE2W UPF3A USHBP1 USP53 USP54 VEZT WDPCP WSB1 WT1 WWOX XRCC5 XRRA1 YEATS2 ZBTB46 ZHX3 ZKSCAN1 ZNF251 ZNF280D ZNF366 ZNF37A ZNF43 ZNF506 ZNF512 ZNF518A ZNF544 ZNF559 ZNF565 ZNF609 ZNF721 ZRANB2
Column: ACEL-25-e70288-s001.xlsx-Old_vs_Young_up_DEG-EDC_CLDN5

Genes (244): A2M ABLIM3 ABO ACACB ACAP2 ACSS2 ADAM10 ADAMTSL3 ADCY4 AFF1 AGAP1 ANAPC5 ANKHD1 ANKRD6 AOPEP ARHGAP31 ARL6IP1 ASB3 ATF7 ATG7 BABAM2 BBS9 BICRAL BMERB1 C6orf141 CALM2 CAMKK2 CARMIL1 CCDC141 CCL21 CCND3 CD302 CD34 CD59 CDC14B CDKL1 CEP68 CERT1 CHD9 CHKA CHST15 CIRBP CLASP2 CMTM7 COMMD1 CRLF3 CSNK1G1 CTDSPL CTNND1 CUEDC1 DDB2 DENND2A DENND4A DIPK2B DNAAF9 DNMBP DOCK5 DOCK6 DOCK8 DPYD DYSF EAPP ECSCR EEF2K EHBP1 ELK3 ELN EMCN ENOSF1 ENTREP1 EPS15 EVA1C FAM43A FARS2 FCHSD2 FKBP5 FLT4 FNIP1 GALNT18 GAS7 GPATCH8 GRAP HEATR5A HIF3A HIP1 INPP5D ITGA6 ITGA9 KALRN KANK3 KCNN3 KDR KIAA1217 KIAA1328 KIAA1671 KIF13A KLC1 KLHDC1 KLHDC10 LAMA2 LIMD1 LIMK2 LMF1 LUC7L2 LYN MAF MAGI2 MAP4 MAP4K2 ME3 MGST2 MGST3 MINDY2 MRC1 MRTFA MSR1 MTSS1 MYO1D NAV1 NCK1 NFAT5 NFIC NHSL3 NIBAN1 NID1 NKTR NMT2 NTN1 NUMB NVL NXN OAF OBSCN OSBP2 OSBPL5 PALD1 PALM PCDH9 PCSK6 PGM5 PHACTR4 PHYKPL PIK3CB PLD1 PLEKHG1 PLEKHM3 PLPP3 PML POGZ POLR2J3 PPP1R16B PPP1R2 PPP2R5A PPP3CC PRCP PRH1 PRKAG2 PRKAR1B PRKCA PRKN PRKRIP1 PRPSAP1 PRR5L PRSS23 PUDP RAB11FIP1 RAB11FIP5 RABGEF1 RAD51B RALA RALGAPA1 RASAL2 RASSF3 RBFOX2 RBM6 RBMS3 RCSD1 RESF1 REXO2 RNF13 RNF144A RNF149 RUFY3 SBF2 SCN9A SCNN1B SEPTIN7 SERINC5 SGSM1 SH2D3C SH3BP2 SLC18B1 SLC22A23 SLC27A3 SLC9A9 SLCO2B1 SMYD2 SMYD3 SNED1 SPARCL1 SPECC1L SPG11 SRSF5 SSBP3 SSH2 ST6GAL1 ST6GALNAC3 STARD9 STON2 STOX2 SV2B SYNE1 TBC1D19 TCF7L1 TDRD10 TEK THSD1 THSD4 THSD7A TM4SF1 TMBIM4 TMEM14B TNRC6A TNS3 TNXB TPCN1 TRPC4AP TSHZ2 TSPAN18 TSPAN9 TTN TVP23C UBE2W UBTD1 UPF3A WASF2 WIPF1 XRRA1 ZBTB16 ZNF251 ZNF280D ZNF33B ZNF608 ZNF846
Column: ACEL-25-e70288-s001.xlsx-Old_vs_Young_up_DEG-EDC_TFF3

Genes (211): A2M ABCC9 ACACB ADCY9 ADGRB3 ADGRL3 ADIRF AKAP6 ALPK1 ANAPC16 ANKRD36 ANKRD36C ANKS1B AOPEP ARHGAP28 ARHGAP29 ARHGAP44 ARHGEF10L ASAP2 ATF7IP ATP2B4 ATP8B1 ATXN2 BBS9 BCL6 BMPR2 CACNA1C CAMK2G CCDC3 CCND3 CDC14B CDR2 CDS2 CLASP2 CNNM2 COBLL1 COL4A5 CRADD CSGALNACT1 CTNND1 DAAM2 DDX17 DENND2B DENND4C DGKG DIAPH2 DIP2C DNAAF9 DPY19L2 DPYD DRC8 DSTN DTNA EDNRA ELF2 EPHA3 EPN2 EXOC2 FAM193B FARP1 FBXL20 FBXO32 FHL5 FILIP1 FOXK1 FRMD4A FRY GARNL3 GPATCH8 GPHN GSN HDAC9 HIP1 HSPA1A IGF1R IL4R IMMP2L INPP4B IRAG1 ITGA1 ITGA7 ITGA8 JAG1 JAK1 KALRN KCNMA1 KIF13A KLHL24 LAMA3 LARGE1 LDB2 LDB3 LDLRAD4 LHFPL6 LMOD1 LRCH1 LTBP1 LUC7L2 MAML3 MAP3K20 MAPK14 MAPRE2 MAU2 MFGE8 MICAL3 MPDZ MPP7 MTSS1 MTUS1 MYH11 MYO1D MYOCD MYOM1 NAMPT NAV2 NEXN NFIB NHS NR3C1 NR3C2 NTRK3 NUBPL OGA PARM1 PATJ PCED1B PDE1A PDE1C PDE3A PDK3 PGM5 PHACTR4 PHF21A PHLDB2 PIP4K2A PKD2 PLCB1 PLCB4 PLPP1 PLS3 POGZ PPFIA2 PPP3CC PRKG1 PRRX1 PRUNE2 PTEN PTPRG R3HDM2 RASSF3 RBM6 RBMS3 RBPMS RCAN2 RGS6 RICTOR RNF115 RNF13 RNF150 ROCK1 RPRD2 RUFY3 RUNX1T1 RUSC2 SDK1 SETBP1 SGK3 SH3RF3 SLC20A2 SLC22A3 SLC39A11 SLC8A1 SLIT3 SNRNP70 SORBS1 SORBS2 SORT1 SOX5 SOX6 SPARCL1 SPOP SRSF5 SSBP2 ST6GAL1 STAG1 SYNE1 SYNPO2 TBC1D1 TBL1X TGFBR2 THRB TMOD1 TNRC18 TNRC6A TNRC6B TNRC6C TNS1 TSPAN9 TTBK2 TTLL7 UNC13B UNK UTRN VWA8 XPO1 XRRA1 ZER1 ZFHX3 ZNF280D ZNF292 ZRANB2
Column: ACEL-25-e70288-s001.xlsx-Old_vs_Young_up_DEG-SMC_TAGLN

Genes (24): ANKHD1 AOPEP ATF7IP CALM2 CFI DDX17 DENND4C DISP1 EEF1G FNIP1 HHAT ITLN1 KIF13A MRTFA PLEKHG1 RAD51B RERE RESF1 SEPTIN7 SERINC5 TAMM41 THSD4 TMBIM4 TMEM14B
Column: ACEL-25-e70288-s001.xlsx-Old_vs_Young_up_DEG-EpiC_IGFBP6

Genes (60): ABI3BP ABLIM1 ADAMTS2 AFDN AKT3 ANK3 ARHGAP22 ARHGEF12 CACNB2 CD302 CHST15 CLSTN2 CSNK1G1 CTBP2 CTNND1 DENND2B DHRS3 DOCK5 EIF2B3 ENG ESYT2 FBXL7 GALNT17 GLG1 GULP1 KAZN LDLRAD3 LHFPL2 LRP1 MAGI2 MAP4 MARCO MEIS1 MTUS1 NAV3 PARD3 PCNX1 PDZRN3 PITPNC1 PLEC PRKCA PTK2 PTPRG RBFOX2 RBMS3 RBPMS RIN2 RORA RUBCNL RUFY3 SLC6A6 SNED1 SVIL SYTL4 TENM4 TNS1 TSHZ2 ZBTB16 ZFP36L1 ZFPM2
Column: ACEL-25-e70288-s001.xlsx-Old_vs_Young_up_DEG-Mac_CD163

Genes (26): ATP2A3 BLNK CCDC88C CD38 CPNE5 CYTIP DOCK8 EMB FCRL5 IKZF3 INPP5D ITGAL JCHAIN KCNN3 KCNN4 NCKAP1L NUGGC POU2AF1 POU2F2 PRKCB RHEX SLC38A1 SLFN12L TOX WNT5B ZBP1
Column: ACEL-25-e70288-s001.xlsx-Old_vs_Young_up_DEG-Cycling_MKI67

Genes (471): ABLIM1 ACACA ACSL4 ACSM1 ACTA2 ACTB ACTG1 ACTN4 ADAMTS1 ADAMTS16 ADAMTS2 ADGRL2 AEBP1 AEBP2 AFF3 AFF4 AHCTF1 AHCYL1 AHNAK AKAP12 ALDH7A1 AMBRA1 AMMECR1 ANK2 ANKRD11 ANKRD44 ANTXR1 ANXA5 AOPEP APLP2 APOC1 APOE APOO APP ARHGAP10 ARHGAP5 ARHGEF12 ARID1B ARIH1 ARPC2 ASAP1 ATP13A3 ATP1B3 ATP2C1 ATP6V0A1 ATRNL1 ATRX AUTS2 B2M BAIAP2L1 BEX3 BNC2 BOD1L1 BST2 C11orf96 CACNA2D1 CALD1 CANX CCNL1 CCT4 CD63 CD81 CDK14 CEBPB CEBPD CERS6 CERT1 CHCHD2 CHCHD3 CHD1 CHL1 CHORDC1 CHRM3 CHSY1 CMIP CMYA5 CNN3 CNTN1 COL12A1 COL18A1 COL1A1 COL1A2 COL3A1 COL4A1 COL4A2 COL5A2 COL6A1 COL6A3 CREB3L2 CREM CRISPLD2 CST3 CTBP2 CTNNA3 CWF19L2 CYP11A1 DAAM1 DAPK1 DDIT4 DDX10 DENND5A DGKD DHFR DLGAP1 DMD DNAJA1 DNAJB1 DNAJB6 DOCK4 DOCK5 DPYSL3 DST DSTN DUSP1 EBF1 EEF2 EFR3A EIF1 EIF1AX EIF3A EIF3H EIF4A2 ELL2 ELOVL5 EML4 ENAH EPS8 ESYT2 ETNK1 EXT1 FDX1 FER FILIP1L FLRT2 FN1 FNDC3A FNDC3B FOXO1 FSTL1 FTH1 FTL FXR1 G3BP1 GALNT2 GAPDH GASK1B GATA4 GJA1 GLI2 GLIS3 GLS GLUL GNA12 GNAQ GNAS GNG12 GOLGB1 GPBP1 GPC6 GRAMD2B GREB1 GRK5 GSE1 H2AC6 HBB HERC2 HIBCH HIVEP1 HIVEP2 HLA-A HMGB1 HNRNPA3 HNRNPK HNRNPU HSD17B12 HSP90AA1 HSP90AB1 HSPA12A HSPA1B HSPA4 HSPA9 HSPB1 HSPD1 HSPH1 HTRA1 HUWE1 IFITM3 IGFBP4 IGFBP7 IL6ST INO80D INTS6 IRS1 ITGB1 ITM2B ITPR1 JAM3 JARID2 JUN JUND KCNIP4 KLF6 KLF9 KPNA1 KTN1 LAMB1 LAPTM4A LARP4 LCORL LDLRAD3 LGALS1 LHFPL2 LHFPL6 LIFR LINGO1 LMNA LONRF2 LPP LRP4 LRRC37A3 LSAMP LUM MACF1 MAGI1 MAGI3 MAMDC2 MAP4K3 MAPK10 MBNL2 MBOAT2 MCC MCU MGAT5 MIB1 MID1 MITF MORF4L1 MORF4L2 MPZL1 MRPS6 MRTFA MSRB3 MT-ATP6 MT-CO1 MT-CO2 MT-CO3 MT-CYB MT-ND1 MT-ND2 MT-ND3 MT-ND4 MT-ND4L MT-ND5 MTHFD1L MYH10 MYH9 MYL6 MYL9 NAA16 NAA50 NAP1L1 NAV3 NCALD NECTIN3 NEDD4L NFIA NID1 NLGN1 NLGN4X NR4A1 NUCKS1 NUFIP2 NXN OSBPL1A P4HA1 PABIR3 PABPC1 PACS1 PAPOLA PAPSS2 PARD3B PARG PAWR PBX3 PDE10A PDE7B PDGFD PDK4 PDLIM5 PDXDC1 PDZRN4 PEAK1 PEBP1 PGR PIK3CA PIK3R1 PITPNB PITPNC1 PKDCC PKNOX2 PLA2G5 PLCL1 PLD1 PLEKHA7 PLXNA4 PPARG PPM1K PPP1CB PPP1R9A PPP2CB PPP2R2A PPP3CA PPP4R2 PRDM2 PRDM6 PRKAR1A PRP4K PRPS2 PRRC2C PSAP PSD3 PSPC1 PTGES3 PTMA PTMS PTPN14 PTPRK PWWP3B PXDN QKI QSOX1 RAB31 RAB8B RAC1 RACK1 RAD21 RAD51B RALGPS2 RASAL2 RASGEF1B RBP1 RERG RESF1 RFTN1 RHEB RHOA RHOBTB3 RNF145 ROBO2 RYBP RYR2 S100A6 SARAF SCLT1 SCN7A SDC2 SEMA6A SEPTIN11 SEPTIN7 SERF2 SERP1 SERPINE2 SERPINH1 SESN1 SESN3 SF1 SFT2D2 SGK1 SH3BP5 SH3PXD2B SH3RF1 SIK2 SIK3 SKI SKP1 SLC12A2 SLC26A3 SLC38A2 SLC4A7 SLC7A2 SLCO3A1 SMARCA1 SMC5 SMOC2 SMURF1 SNX25 SNX3 SOCS5 SON SORBS1 SOX4 SPARC SPART SPEN SPIRE1 SPRED1 SPRED2 SPTBN1 SRP14 ST13 ST3GAL4 STAR STIM1 STIM2 STIP1 STX18 SYNPO2 SYT1 TACC1 TAFA2 TAGLN TANC1 TASOR TASOR2 TAX1BP1 TCAF1 TCEAL4 TCEAL9 TENT4B TENT5A TGFBR3 THUMPD1 TIMP1 TIMP2 TLE4 TLN2 TM9SF3 TMBIM6 TMEM135 TMSB10 TMSB4X TOP1 TPM4 TPT1 TRIM44 TRIO TSC22D1 TSC22D2 TSHZ1 TSPAN5 TULP4 TXNRD1 TYW1 UACA UBA52 UBC UBE2H UNC5C USP22 USP3 UST VAPA VIM WIPF3 WWC2 WWC3 WWTR1 XPO5 YWHAQ ZDBF2 ZFAND3 ZFAND5 ZFC3H1 ZFP36L1 ZFP36L2 ZFPM2 ZNF331 ZNF451 ZNF462 ZNF90 ZSWIM6
Column: ACEL-25-e70288-s001.xlsx-Old_vs_Young_down_DEG-SC_DCN

Paper: PMC12740089 (part 8 of 10)
